Paper: PMC10207322 (part 1 of 4)
Gene lists read by software from the paper's tables and supplementary files (Rummagene). Names were converted to human gene symbols, whatever the organism studied; row order is not kept.

Column: Table_1.xlsx-Table_S1-Unnamed_1
Caption: Click here for additional data file
Genes (156): PARP4, PRF1, CD27, ADIPOQ, CPA3, ACSL1, IFNA10, IL2RG, CCL5, HLA-G, SLAMF6, ADCYAP1, BIRC5, CYTH4, BANK1, IGLL1, HLA-E, ZNF532, ADAM12, ZBTB16, JAML, CD3E, AOC1, PDCD1, ABCA1, C3AR1, CXCL10, STAT1, CD3D, TNFRSF10B, C5AR1, CDKN3, CLC, GIMAP4, ACVRL1, CD72, MMP3, ATN1, CD79A, CDH5, CORO1A, CXCL13, IFI27, TMEM176B, EEF1A1, JAK3, SLC22A3, MMP12, AZGP1, ACTN4, ZAP70, CD96, CD8A, ZNF831, BATF3, KIR2DL1, TAP1, MMP9, COL1A1, CREB1, FASLG, CCR4, BCL6, CYP27A1, AIF1, SEL1L3, GBP1, ACADM, IL7R, MAP3K10, ADAMTS1, LILRB4, BCAT1, CASP5, ADAMDEC1, HLA-DPB1, BMP1, CTLA4, SPTBN2, DAB2, C1QA, CD274, GZMB, CD1A, SHFL, CD53, CEP78, IFI44, ABAT, CD2, ATM, HLA-DMA, ADAM8, CA4, CXCL1, CD160, CCL4, C3, WIPF1, IFNAR2, WARS1, FCN1, HLA-DPA1, UQCRB, SIGLEC9, NCOR2, RSAD2, SLC35D2, ANLN, HAMP, TREM1, IFIT3, TYROBP, CD22, FLT3, HLA-A, CD68, CD19, TNFRSF11B, ADAP2, SRPX, GZMA, CCL22, CCL2, CXCL9, TICRR, RUNX2, IL11, ACVR1B, IFNG, ACP5, ABCC3, IGSF6, FPR1, ABCD1, CD28, ARHGAP15, IL10RA, CTSS, CMA1, ZNRF2, TNFRSF17, BIRC3, OLFM4, PLEK, RAF1, ADH1A, AGTRAP, IL13, APOL1, ACACB, ACTG1, DACH1, CD8B, AFF3, DUSP2

Column: Table_1.xlsx-Table_S1-Unnamed_2
Caption: Click here for additional data file
Genes (148): CD3E, KLRK1, EEF1B2, EOMES, TSPAN32, PRF1, CAT, TNFRSF13B, SIGLEC7, AXL, MNDA, CDA, AQP9, IGH, CCNF, KIR2DL1, HLA-A, SLPI, ALDH9A1, CCL19, APOE, RHOA, APLN, IL10RB, IFI44L, CD274, CYBB, HLA-B, FOXP3, CPA3, ADM, IL12A, AQP3, IGFBP6, IL13RA2, NCOR2, CD1B, HLA-DRA, NCF4, SESTD1, ADAM19, KLRD1, POU2AF1, LILRB2, CD74, CALB2, CD68, IL18BP, C5, ENTPD5, FN1, ZNF207, CD3G, CLIC5, B2M, TNFSF10, KIR2DL2, BLK, ASPM, ZAP70, CCL3, GRIN1, ADORA3, GIMAP5, ITGA4, CST7, LTF, SLCO2B1, IL12B, IRF1, CXCL8, MX1, HLA-DMB, CD1C, NDC80, ANXA5, CEACAM3, BST2, CCNB1, COL2A1, CSF1R, AIF1, WDFY4, GBP1, CXCL10, APOL6, PI3, OAS3, MS4A6A, ACVR1C, ZNF44, CASP3, CD19, SASH3, IL2RG, IDO1, APOH, GRB2, STAT1, BTLA, TNFRSF10C, APBB1IP, CD52, BMP10, BRD4, CCR5, LSM3, CSRP3, CCNA2, CD79B, WWP1, IFNGR1, COL3A1, CLEC14A, DNASE1L3, GPR183, CSF2, CCL2, MARCKSL1, ACTN1, CD3D, RHOH, LCK, NCF2, IFNA13, ANK1, ADCY9, ADD3, CCR8, ALPK1, CDC25C, SLAMF7, ALCAM, IL2, CD163, GNLY, BANK1, HLA-G, CD14, CD4, EMP3, CEBPA, LAMP3, FCGR3B, CCL4, MS4A1, CXCL11, TPSAB1

Column: Table_1.xlsx-Table_S1-Unnamed_3
Caption: Click here for additional data file
Genes (154): FCGBP, HPGDS, FUT3, LAIR1, BCL2, CD37, RNASEH2A, HLA-B, CCRL2, BST1, CEACAM8, CD74, CCL4, BMI1, HLA-DQA1, EEF1D, SASH3, ADM2, BCL6B, AQP9, AURKA, IL2RB, HLA-C, FUT4, APOD, WNT10B, RIGI, AOAH, CENPE, CCR3, CPM, IFI44, PIM2, CASQ1, CXCR1, TCEA2, TNFRSF10D, CPA3, CMTM6, C1QA, IFNA14, IL10RA, RNASE6, KIR2DL3, CD1A, GIMAP6, ENG, LRRC25, NCOR2, ENPP2, CDH3, STAT6, ARHGAP15, CCL8, JAK2, CD1D, BMPR1B, HLA-DPB1, CD68, BLK, CCL5, CTLA4, HLA-DRB1, S100A8, COL6A1, CMKLR1, IL12B, CXCL10, BATF2, LYN, XAF1, CCR7, LRRC40, FGFBP2, ACVR2A, CD3G, BMP15, IGF2R, ASGR1, ADGRE1, SEMA4D, CCR1, SLX4, IFNGR2, CENPF, ACP5, CD3D, LDB2, GZMK, WAS, TNFSF11, IL11RA, IFIH1, LY9, CAMP, QTRT1, STAT1, CD22, CD48, FOSL1, POU2AF1, RGS4, F13A1, HLA-DOA, FFAR2, CD33, VSIR, UBASH3A, CXCL2, CCL18, STAT5A, TBX21, CD19, CKAP2, LTB, HLA-E, FOSB, IFIT1, ADAMTS12, IGLL5, CCL3, STAT4, MS4A1, ISG15, IDO1, HLA-F, ZNF414, L1CAM, LCN2, CNR1, CD3E, DEXI, MNDA, CD79A, CA2, TAP1, CD8A, CALR, RAC2, ZNF154, ALDH3A2, FPR3, CD1E, CD86, CDKN3, FGD2, SP110, CD80, ACVR1, GNLY, CSF1R, MMP9, BTN3A3, ATP6V1A

Column: Table_1.xlsx-Table_S1-Unnamed_4
Caption: Click here for additional data file
Genes (156): ITGAX, IGL, HAL, IGH, SERPINE1, CENPA, CXCL11, HLA-DRB1, ADAMTS14, S100A12, MS4A1, PRG2, LAMP3, VNN2, SLC9A7, GNLY, IL13, UBD, CLEC4E, B2M, NTN3, CD274, SEMA3G, KIR2DS1, ALOX15, IL2RB, ACP5, CTSS, GAS2, BCL2L1, CCL5, RSAD2, DUSP2, CCL1, HSPA4, PARP12, IFNA16, HLA-DQA1, SIGLEC6, KLF5, HLA-E, FZD1, BLNK, TNFSF12, CLEC10A, LIPA, PLA2G7, LAPTM5, RPS28, CXCL9, TAP1, CD8A, TBX21, HLA-DRB5, IFNG, CD40, SIGLEC5, ASGR2, PSMB9, SYK, STK17A, OCLN, TIPIN, MZB1, LTB, ISG15, CD5, IL12B, TNFRSF11A, BTLA, BASP1, HLA-DOB, APP, DST, GATA3, IDO1, FCAR, CCL4, PAX5, PIM2, CXCL13, CD200, ACVRL1, SHC1, CD247, ZCCHC7, KYNU, ARRB2, JCHAIN, IFIT1, GIMAP8, CANX, AURKB, CMA1, ANXA3, IL13RA1, BMP6, BST2, ACVR2B, CD3G, LILRB1, SIDT2, CD55, SP100, AGRP, CSRP2, CD79A, TNFRSF17, CD74, ZNF384, EPSTI1, CLIC2, CLC, ARHGAP25, LY9, TRAT1, FCER1G, CD84, BCL2A1, KIR2DL4, HLA-B, CALD1, S100B, GIPR, COL6A2, BMP2, CCL8, LAMB1, NCKAP1L, CD14, AIF1, GZMB, GPR65, CD37, CTSG, VIPR1, TNFRSF1B, SLC7A7, PRF1, CD36, FCGR2A, CD3D, CNR2, CD2, CENPF, IFI6, ECSCR, HLA-C, EEF1G, CLEC9A, C1QB, CXCR2, CCR7, CLCN5, CCR10, CHERP

Column: Table_1.xlsx-Table_S1-Unnamed_5
Caption: Click here for additional data file
Genes (154): RFX7, CDC5L, GZMA, DGKZ, LAX1, ARHGAP12, HDC, SP140, FCGR2B, KLRC3, IGK, GIPC1, DDX60, NKG7, CD63, CXCL9, UPP1, CYP27A1, USP51, SPP1, ADAMTS2, MYH2, ETS1, ICAM2, CD1A, IL10RA, CCL11, LCP2, CD8A, MNDA, TNF, AGT, VCAM1, FCGR3B, SPARC, CD79A, SLC25A37, CXCL13, MYCT1, CACNA2D2, CD3E, IL12RB1, GIMAP7, CEACAM3, CD33, SAMSN1, LILRB3, BCL6, RSAD2, TBX21, FLT3, MX1, PPBP, CYSLTR2, DPP4, DARS1, DCN, SLAMF1, ADAM8, CD300LF, ELANE, CCL8, ACVRL1, SMC2, PAX5, HLA-DMA, KLF4, JAK2, REL, CD2, CSF1, IFIT3, IL4, EIF3D, LRP1, ADRB2, TIPE2, ZNF124, AMPD2, DAPK1, JAML, ATP8B4, TNFRSF12A, GPX1, PDGFA, CD68, RPN1, IL2RB, CD37, CXCR2, ARHGAP9, CYP4F3, IFIT5, HLA-F, LTB, CDK5, CD247, KIR2DL5A, TYK2, CD6, KIR2DS5, XYLT1, CR2, FCER1A, IL15, CLIC2, CRYBB1, HLA-DRB1, SOS1, EBI3, C1QC, CD22, CCR3, BMX, IL5RA, TIGIT, POU2AF1, CKAP5, CCR6, HLA-G, IFI27, GBP5, IL1B, IFNA17, CHIT1, SHFL, BMP3, BTK, BIRC5, CD27, CXCR1, PLA2G7, KIR3DL1, FPR1, C1QB, ATP6V1B2, CSF2RB, SF3A1, HLA-DPA1, TNFSF13, FLT3LG, CIDEA, XCL2, TAP2, HDAC9, CCL7, CAPN6, EGR3, CD4, NUGGC, CXCL10, NCF2, HLA-DMB, PRF1

Column: Table_1.xlsx-Table_S1-Unnamed_6
Caption: Click here for additional data file
Genes (152): IRF8, GRB2, ITGAL, ADAMTS7, HPGD, CDH5, XRCC6, CD2, KIR2DS1, SELP, WIPF1, IGLL1, IL2RB, IARS1, HLA-DRB4, CCL13, TBX21, TXNIP, CD3D, P2RY14, C3AR1, XCL2, GIMAP5, TXK, JCHAIN, ICOS, BIN2, AMBN, TNFAIP6, SIGLEC10, EZH2, HLA-F, TNFRSF13B, TAGLN, NCF2, FABP1, EIF3E, FCRL2, BCL2A1, CD33, GPX3, LAMP3, AMHR2, ITIH2, HLA-DPA1, HLA-DPB1, SAT1, GNLY, CD3G, CXCL10, TNFSF13B, COL8A2, CD1C, CDH2, EPN2, KLRB1, CCR4, LCK, MZB1, FCGR3B, AGER, TIFAB, SELL, CD7, IRAG2, ADCYAP1R1, IDH3A, RSAD2, FCGR3A, BLNK, FN1, NOTCH3, IFNA2, CD1D, RHOJ, USP6NL, HPGDS, STXBP2, FCN1, KLRG1, JUNB, GREM1, CD69, TCL1A, IL12RB2, DHFR, IL12RB1, ARHGAP30, CD38, FGF7, CXCR2, GABARAP, CD27, ARHGEF3, GZMB, C1QC, CCL5, IL4R, EPSTI1, CD1B, OAS1, GIMAP1, MX1, LILRA6, IFI44L, KIR3DL1, EIF4A1, MS4A6A, IL16, CD24, DPP9, ZEB2, C5AR1, BMP4, RNASE6, MS4A1, KLRC4, IFIT2, GPR4, KIR3DS1, HLA-DMA, CHI3L1, MMP12, GZMM, BUB1, MYC, CCL18, POU2AF1, CTSW, BIRC3, CSNK2A2, TAPBP, LTB, CD86, TMC8, IFI44, REG3G, EXOC7, SAMSN1, WFDC10B, CD180, AMT, FGF2, CCR7, CLSPN, CD4, IL17A, CENPE, RASSF4, COL4A1, IRF1, CD8A

Column: Table_1.xlsx-Table_S1-Unnamed_7
Caption: Click here for additional data file
Genes (151): TNFRSF13C, CEP19, CD47, WEE1, FBRS, CAMP, IFNA21, EIF3F, NUP85, NCR1, LIM2, MAK, NEFL, PSMC4, HLA-DMB, ABCB1, FCMR, IFIT1, AEBP1, CCL2, MS4A2, IGSF6, MMP9, IRF9, MEI1, KIR2DL1, TNFAIP6, SLAMF8, CDK4, CD79A, BMPR1A, CYBB, IL9, IFI6, CD247, CETN3, CEBPD, CXCR6, TLR8, CYLD, KLRD1, CD79B, TLR2, TSPAN14, GALC, IL13RA1, C3AR1, HLA-DPB1, CXCL11, SIGLEC14, CXCL13, ARL1, ADAP2, CD38, HLA-A, CCR5, CD8A, BTK, IL17A, SLC4A3, SELL, B2M, LRRC32, CTLA4, CCL5, ADIPOR1, NKG7, FTL, ATP6V0A1, JCHAIN, OSCAR, TNFSF10, CD19, CCR7, HAPLN1, JAK1, THEMIS, IL12RB2, AKT1, IFI44L, ITK, KIT, ITGA4, IGF1, CXCL14, HAL, VAV3, HLA-DRB3, CSF2RA, ACP5, PAMR1, CTSW, IL2RG, IL4R, ICOS, PSMB8, CST7, VWF, CMPK2, LTB, TBC1D10C, LYVE1, DNAJC11, CD2, C1orf54, DUSP6, CD1C, BMP5, CD8B, RAD51AP1, HLA-DOA, CLEC14A, SH2D1A, MNDA, KIR3DL2, PDE6C, FABP5, GPD1, STAP1, IL2RA, FKBP4, BUB1B, TFEC, GZMH, CPSF2, HSBP1, LAMP3, AMELX, CAPG, CSTA, PRKCA, TNFSF14, AIF1, CD1E, CFL1, KIR2DS2, STAT5B, TGFB1, ENPP1, OAS2, ZCCHC2, QPCT, HLA-F, CD93, CTSG, CCL19, SPSB1, CCL14, TNFAIP8, KLRC1, GNLY

Column: Table_1.xlsx-Table_S1-Unnamed_8
Caption: Click here for additional data file
Genes (145): IL13RA2, CR2, CTSC, PTGDR, DOCK2, PDGFRL, IFNA4, KIR2DL3, WDR83OS, RBPJ, RIGI, ITK, HLA-DQA1, HLA-DRA, CD53, AQP9, ITGAL, SLCO3A1, KIF11, CCR6, YWHAZ, COX6C, LAMP3, FPR1, FLT3LG, CD4, HLA-DMA, TAGLN, CD48, ALPK2, HSPA6, HDC, FBXL19, IL2RB, NR4A3, CFLAR, MRC1, CXCL10, AMH, IRS1, HCK, BMPR1B, SELL, CXCL13, TSEN54, CTSD, HLA-A, CSE1L, TFEC, SORL1, KIR2DL1, MERTK, P2RY10, KCNJ15, C1QA, IL3RA, MX1, GZMA, SLAMF6, CLEC4A, GPR65, COL17A1, ESPL1, UBR5, FES, IL7R, MS4A1, TNFRSF17, XCR1, ALDH1A1, CTBS, OLR1, PTPRC, EIF3G, S100A12, GZMK, HRAS, IFIT3, CD36, PARPBP, GLUD1, RNASE6, USP18, CMPK2, CCR7, CD247, VAV1, HLA-DPA1, C1orf162, KLRB1, CD1D, AXIN2, CEP57, CD72, MAPK14, PTGDR2, BANK1, ZNF3, HPGDS, KIR2DS3, CTSZ, CEACAM8, CD22, ISG15, IL10RB, SMO, GPNMB, IFNG, ATIC, DIPK2B, IL17B, NCOR2, CCL21, ADIPOR2, TESPA1, TIE1, KNL1, PLK4, BATF3, PMCH, GPR18, BMP6, TNFSF15, LCK, FLNC, CSTB, FYN, CD3D, B3GALT2, LYN, FCGR1A, ADRB2, TGFB1I1, PSMB9, CD79B, TNFRSF14, IGL, JCHAIN, GATA3, IFI44, BCL2A1, PRF1, RPL37A, CCL28, CXCL16

Column: Table_1.xlsx-Table_S1-Unnamed_9
Caption: Click here for additional data file
Genes (139): GZMK, HLA-DPA1, LAT, NMI, IL17C, MRC1, GNLY, RGS1, FANCA, LCK, HLA-DQA1, PLEK, MEGF9, GNG7, TNFAIP3, IL2RB, BMPR2, ZAP70, SELL, ALDOB, TNFRSF10C, ZBTB46, GZMH, HLA-DPB1, LILRB4, PTGS1, BHLHE41, ZCCHC2, SOX5, CEP85L, TAGAP, FPR1, CCR9, ITGA2B, CXCL9, CCL27, ZC3HAV1, VAV2, IL12A, RPL11, OAS1, C1QB, IFI6, IGL, CD7, ITK, CCR7, CD48, KLRB1, NIPAL4, EVI2B, SH2D1B, HCFC1, IFIT3, CAPZA1, HLA-DRA, EXOSC9, NMU, ARG1, CCL13, NKG7, TNFSF18, CCL5, FCMR, COX7B, CCL2, GNAI1, TBX21, PTGDS, EIF3H, C3AR1, RBP4, IL15RA, IDO1, SLAMF1, CSF3R, MYO1F, ANAPC15, DAXX, PAX5, LTB, RIGI, CD8A, ANGPTL5, FOSB, AOX1, RTP4, ANTXR1, CD1E, BBC3, IL2RG, XRCC6, YWHAH, C5AR1, DYNC2I2, MMP19, EDN1, LAMC1, KDR, HLA-DQB1, TNF, CD74, CCL19, CXCL3, CTSD, ITGA9, ADRB1, TNFRSF17, SLPI, HMGN2, IFNA5, CCL15, TGFB3, TRERF1, RSAD2, GM2A, CCNA2, HES1, CD37, P2RX5, DDX60, KIR2DS5, GPR65, SSX3, CXCL10, KIR2DS4, FCRLA, IRF1, CD53, HLA-DQA2, HIVEP2, ITGAM, EMILIN2, LCP2, KIR2DL2, ICOS, BMP7, UPP1, IL4R

Column: Table_1.xlsx-Table_S1-Unnamed_10
Caption: Click here for additional data file
Genes (134): TBC1D10C, AOC3, CD4, NOS2, LGALS1, RAC1, LCK, ITK, PTGS1, CCNB1, RETN, BMP8A, TGFBI, JAK1, IGLL5, FOXM1, CCL4, ARHGAP30, GZMH, IFNA6, GSTA4, CLTB, DYRK2, CCL5, MX2, CCR3, CD2, KLRB1, GUSB, HLA-DQA1, ANOS1, CD27, WEE1, FPR2, HLA-DMA, MECOM, MGAM, PRRG3, PTGS2, TGFBR1, ADRB2, CXCL5, GSS, NLRC5, MBP, OAS2, MS4A7, C2, KLRC1, HLA-DRB5, IL2RB, CAMTA1, DHX58, CD79A, SCG2, GABRQ, MAP2K6, CD59, BCCIP, RPP40, NTN3, TRB, SELL, IFIT2, CCR8, MC5R, IL2RA, KIR3DL1, ANGPTL7, ELANE, CD72, ADGRL4, DEPDC5, STAT1, IFI27, SAMSN1, LY86, TREM2, CTSS, FCRL5, STAT5A, CD163, IL17D, DPYD, MYCL, TNFSF4, CXCL10, CSF3, KIR2DL3, ICOS, WDR11, SRGN, YPEL2, HLA-DQB1, CCL16, ITGB8, GNLY, AKR1B1, FYN, GZMA, LCP2, CD40, CCL19, TNFRSF18, FCN1, EIF3K, NUCB2, MAL, ESAM, SLC25A37, JUN, HRH4, PRDM13, IFI35, CCR7, LST1, PIM2, SLA2, PSAP, MYO9B, CYP27B1, CLEC7A, GZMB, CXCL8, CXCR2, IFI16, CCL26, HERC6, PLAC8, KIF2C, PPM1A, PTGIR, HLA-DOB, MX1

Column: Table_1.xlsx-Table_S1-Unnamed_11
Caption: Click here for additional data file
Genes (127): SLC15A3, SIT1, RPS6KB1, CST7, GATA2, HLA-C, CCL25, GZMH, SP140, IL17F, CD79B, VPS53, CCL17, CD27, IGH, CD3E, FCMR, PTPRB, ZAP70, IL1RN, FAU, IFI27, TYK2, AKR7A3, IL7R, CD8A, HIF3A, PASK, RER1, CXCL11, HELLS, LPL, KIR2DL4, FZD2, LTB, IL17RA, LCK, KYNU, RNASE3, CSF3R, IFIT1, P2RY14, STEAP4, FPR3, SIGLEC1, PTGER2, GZMK, DENND5A, ABO, RAC2, OAS1, LTK, FES, MAPK3, APLN, FCGBP, CD5, MAFB, SRGN, CD68, ABCC3, RASSF4, TAL1, HLA-DQA2, ANKRD28, CD101, SPOCK2, ITGB1, EMCN, RFX7, MMP15, CREB5, TGFBR2, NACC1, CCL4, PMAIP1, RALB, BCL6, NKG7, HLA-DMB, UQCR10, FCER1A, IRF8, TRAT1, HVCN1, ERBB3, XPC, CCR9, DTX3L, CCNB2, SIGLEC6, CCL21, ALOX5AP, IFNA7, SPN, KIR3DL2, C3AR1, IFI44L, TMSB15A, TNFRSF19, CTSG, SIK1, TNFSF8, TGFBR1, ITGA5, STAT5B, CD79A, CXCL10, RIGI, OBSL1, HLA-DQB2, MS4A4A, KLRK1, BMP8B, INCENP, FCRL2, HLA-DOA, AGTR1, CD200, LMNB1, CD2, RAB1A, CCL3L1, OAS3, CTSK, LST1, CCL5

Column: Table_1.xlsx-Table_S1-Unnamed_12
Caption: Click here for additional data file
Genes (135): PBX4, MX2, JCHAIN, FCMR, SPI1, ESAM, KLRC1, AREG, APOE, TLR9, CXCL13, MSN, IL18, SPARCL1, UQCRB, FCRL1, IFNA8, HERC6, KIR2DL5A, TAGAP, FABP4, MZB1, VPS28, NKG7, CORO1A, NID1, PARP14, CCNE2, DYSF, SLC2A5, ITK, JUN, RAVER1, CCN5, CD248, GMPR, HLA-DMA, CCL20, P2RX5, AGTR2, CHST15, C1orf21, CCL24, HLA-DRA, PLA2G7, FGR, HLA-DOB, GDF1, IL21R, EPSTI1, RACK1, CD79B, RAC3, HLA-DRB1, BCL2L14, CD8B, CXCL8, CD27, SLA, CCL4, AIMP2, GPR27, NTRK1, DUSP2, AMPD1, UBE2C, CD14, DMBT1, STAB1, SH2D1A, IL17RB, CD70, TGFBR3, PRTN3, PTPRC, RNASE2, NFKBIA, CCL18, CSF2RB, S100A8, LAIR2, BCL2A1, CD38, NCAM1, FCGR1A, S100A4, SELL, CCR7, FLI1, TACSTD2, IL17C, MSR1, OAS1, KIR3DL3, GPR171, ST8SIA4, CD69, FCRLA, IQGAP3, LY86, CFP, SIRPG, CLEC10A, CD3D, TNFSF9, IL2RG, C5AR1, SEC14L1, LCP2, KBTBD11, TECPR2, TNFRSF1A, HLA-DOA, GBP7, SP140, BRCA2, OAS2, ITGB2, GZMH, ST3GAL6, BCL11B, PRF1, CXCL9, TRA, IL2RB, CD83, SLC18A2, LAMP2, TGIF1, MS4A2, EAF2, TAS2R5, CCL5, LAX1, CTSW

Column: Table_1.xlsx-Table_S1-Unnamed_13
Caption: Click here for additional data file
Genes (123): IRF1, CCL4L1, SLC24A3, CXCL5, CD86, RIPOR2, MANF, COL10A1, TLR7, HLA-DQB1, C1QA, NACA, ARID3A, WIPF1, CCRL2, RNF213, CR2, SH2D1A, CCL4, FN1, PLCL2, AMHR2, IRF8, BEND4, TNFRSF17, CFLAR, FCRL1, GDF10, KIF18B, TOB1, TLE3, PIK3CD, OGT, EBI3, CCR1, SELL, PDE4B, RRP12, SLAMF7, LAMP2, LCK, C1S, CST7, VPREB3, S100A9, OAS3, KLRC2, SLC6A4, AQP9, RARA, CTSS, S100A12, CD28, MARCO, CD247, TMBIM6, HLA-DRB1, CDC20, PPP3CA, IL17RC, CLEC7A, TNFRSF1B, ADIPOQ, IGL, SGCE, HLA-DOB, MYB, BRIP1, CD180, TIMP1, IGK, IL19, AIM2, TNFAIP2, RNF40, CYBB, IL23A, MYO15B, CCL5, FCER2, MPL, CD69, THBS1, ZC3H15, SNX20, CD151, CD74, PLAU, CD79A, KLRC1, EMCN, GPRC5C, FBXO6, OASL, OAS2, HLA-DPA1, PLTP, IFNB1, S100A10, MATN1, KLRK1, HK3, ESM1, IFIT3, GNS, ZAP70, CCL19, LAT, TLR2, IFI6, JCHAIN, CCL23, HDC, PTGDS, CHEK1, SIRPG, AICDA, LSP1, JAK1, AMPD3, CXCL10, IL18, PRDX1

Column: Table_1.xlsx-Table_S1-Unnamed_14
Caption: Click here for additional data file
Genes (128): PRSS23, SIGLEC1, C1QB, SEMA3F, CCL22, CD8B, LAPTM5, IRAG2, CCL5, CD8A, LTB, IPCEF1, TNFRSF10C, GRN, RDX, ACAP1, PDCD1, OSBP2, FCRL4, APOL3, FAM124B, IL2RB, GBP1, ZWINT, KLRF1, TNFRSF21, CCL2, KLRC2, IFT80, IL6ST, SETD1A, RPL23, CCL4, GDF11, AGFG2, FCMR, SLAMF6, HLA-DQA1, TNFSF14, NKG7, SLC15A3, TMEM119, HERC5, COL11A1, TGIF2, CXCR3, CCR7, IL1A, FUCA1, OFD1, CLC, FCGR2C, CD2, TREM1, ITK, ANGPT1, IL17RD, SP140, PLA2G4A, APOE, CXCL11, CCRL2, ROBO4, SCG2, PFDN5, C3AR1, PNOC, CD52, VTA1, TNIK, EBF1, MAPK7, HLA-DPB1, WASHC4, DSC3, TAL1, CXCL8, APOBEC3G, PLIN1, THEMIS, ADAMTS3, LPXN, LAT, HLA-DRB5, CYBB, CDC6, HLA-DOB, CD69, IFIT3, CREB1, ZNF362, LY86, SMAD4, CDNF, FCGR2B, CD3D, KLRC3, CLEC10A, TXNDC5, SCML4, IFNE, PPP3CB, CD38, UVRAG, DDX55, TBX21, COL16A1, SCARB2, CMKLR1, CD27, DAPK2, FCRL3, JAK3, TIGIT, PRC1, UPK3A, TNFRSF1B, KIF20A, CXCR4, BIN1, SLCO2B1, MMP25, HLA-DMA, HOXA1, HNMT, RCOR3, MICB, CD37

Column: Table_1.xlsx-Table_S1-Unnamed_15
Caption: Click here for additional data file
Genes (122): ADH1B, EXOSC8, KLRK1, PORCN, UBA52, MAGED1, CD3E, RNASE6, VSIG4, DAZAP2, SAMD3, RIPOR2, SAMD9, MAN1A1, HLA-DOA, PSME1, HRH1, RHOQ, CD3G, TNFRSF25, IL18BP, LGMN, TNIP2, OIP5, BCL11B, ANGPT4, RPS6KA2, FAXDC2, HECW2, CCL20, RAB27B, CD69, GBP6, IL4R, GDF15, GNLY, EXO1, SLAMF1, STEAP4, CXCL11, FKBP9, ADAMDEC1, CD8B, BIRC3, CXCL6, C1QC, PPP3CC, TNFSF8, C1QB, TPSAB1, TNFRSF9, FPR1, KLRC4, IFNG, RNASE2, DOCK2, CCL21, NDUFB9, USP6NL, IFI44L, COL12A1, SETD1B, CD247, TNFRSF6B, C1S, HCK, FCN1, HLA-DQA1, ARTN, TEC, CCN2, C5AR1, CD160, IL1B, ZAP70, SIGLEC8, SLC18A2, CTSB, CX3CR1, MS4A1, CD53, LAT, MARCO, RPL10, TAGAP, CHRM3, SIK1, CCL17, CDCA2, GZMH, SKAP1, CSNK2A1, GBP4, CD163, PGGHG, GLDC, FUT5, ANG, NCOA4, PKD2L2, IL17RE, CD8A, RSAD2, C1orf54, PRF1, CORO1A, CXCR5, STAB1, KLRC3, PRKCB, ELANE, RGS1, ENG, PPP1R16B, SLC7A7, RPS7, SDCBP, NIBAN3, KIF4A, KRT86, TMEM37, TSPAN32

Column: Table_1.xlsx-Table_S1-Unnamed_16
Caption: Click here for additional data file
Genes (118): CAMLG, LONRF3, SLA, RNASE2, CD6, PDIA4, RPS9, NIBAN3, KLRG1, FCRL1, CCL5, ANGPTL1, COL1A1, CXCL1, CENPO, GPSM3, CCDC69, ALDH1A2, CCL21, DAPP1, NCK1, RIGI, CTLA4, HHIP, TEK, NTN3, BCL2A1, TCF7, XAF1, IGK, KIR2DS2, EEF2, CD79A, CXCR3, TNFRSF25, KLRD1, ZNF165, PKM, VAMP8, CTSE, TFEC, SPIB, ELANE, CLEC5A, CDCA3, HELZ2, CCR7, PQBP1, PTPRCAP, BANK1, GSTZ1, IL18R1, EGR2, ANGPT2, STAT4, GLT1D1, EVI5, C5AR1, MNDA, RPL10L, SELL, TCF3, CXCL9, SIGLEC5, RNASE6, AVP, STAP1, UROS, MAP2K1, SPP1, CTNNB1, GZMB, TRAT1, TRIB2, SMPD3, AIM2, CCL20, HMOX1, HERC6, CD300A, TREM2, FHL1, SLAMF8, CRABP1, COL4A4, GBP3, TNFRSF4, TGFA, TYRO3, HLA-DQB1, USP9Y, ETV5, FCGR1A, ADAMTSL2, PILRA, CD247, SLA2, TPSB2, HCK, MPZL1, S1PR4, IFITM1, ADAMDEC1, IFNK, EVI2B, CD4, EYA4, LMNB1, IFI44, CD3G, ADAM12, GDF2, IL38, GPR137B, HLA-DOB, PDCD1, CNR2, BTNL8

Column: Table_1.xlsx-Table_S1-Unnamed_17
Caption: Click here for additional data file
Genes (114): CCL13, CTSW, VNN2, KIAA0930, CCL19, UBE2J1, AZU1, APOBEC3A, MMP9, PARVG, CD48, TCL1A, CFP, MKI67, CXCR4, IL1B, ITK, LEP, FOXP3, MRGPRX2, CDC7, CCL4L1, PRF1, FOS, PECAM1, SYNJ1, PPP3R1, CCR5, CD79B, RAE1, GRB2, GMFG, TNFAIP3, SERTAD2, USP6NL, CCL1, IL36RN, LYVE1, CD19, RPL11, SIRPG, NCK2, CDCA5, IFNW1, PYHIN1, STAP1, HLA-DQB2, HLA-DPA1, CBX1, SBK1, ECT2, CTSL, CAVIN2, HCK, MMP2, PTPRC, FCRL2, ADAMTS12, COL1A2, PDCD1, HERC5, PNO1, SEL1L3, KDR, IKZF1, WIZ, CD4, RPS24, DAB1, KNTC1, LTA, AHCYL1, CD8B, THBD, TNFRSF11A, CYCS, ADGRE3, PTPN6, TNFRSF6B, GPR183, IFIT1, GDF3, CD2, TMA7, LRRK2, SPAG4, CD3E, PIK3IP1, CCND2, SIT1, CD274, DDX60, SIGLEC9, TRIB2, NCF1, IL18RAP, ANK1, FOSB, GNLY, EVI2B, CXCL12, ANGPTL2, DYNLL1, CCL22, CLEC7A, ARHGAP15, S1PR1, STX4, SAMSN1, F3, EGR2, ADGRG3, EML6, CCL5

Column: Table_1.xlsx-Table_S1-Unnamed_18
Caption: Click here for additional data file
Genes (113): TNFRSF8, CD52, HERC6, COX7A2L, CXCL13, SIRPG, PPP3R2, SELL, GPR18, IL36A, CD27, CCNA1, PSAT1, C1orf21, ARHGAP25, GZMH, LTB, TFEC, ITK, MMRN1, KLRF1, CD37, SLC16A1, AOAH, INPP5F, HELZ2, CCL18, PTPRCAP, SERPINE1, CLIC2, TOX4, PTGES2, SAMSN1, PNPLA6, GBP1, RTP4, IFITM2, CD34, TUBB6, GZMA, EMP1, BCL2A1, TMC6, INKA2, HCK, CCL23, GNPTAB, FCRLA, SELPLG, AHSA1, FCER1A, RNASE2, CCNG2, IL1R1, YME1L1, FABP4, KLHL21, GBP2, IL4R, CTSS, SIGLEC7, APOBEC3G, EIF4EBP1, CCL14, USP24, RUBCNL, A2M, AIF1, ANGPTL3, NCAPD2, VAV3, HLA-DPB1, IL17RC, CXCL1, ADCY7, VCAM1, RIPOR2, IGL, FOXP3, COL4A2, NRP2, PELO, RASGRP3, HLA-DRA, CD3D, RGS13, RPL12, LIME1, CCL13, CD79A, RPS6, LILRA6, SAMD3, PPBP, ZC3H18, VIM, ISG15, CDCA7, CD68, JCHAIN, ADGRE3, MERTK, ADAMDEC1, NPL, SPRTN, PTPN11, SHC1, FCRL3, BDNF, GDF5, CXCR5, NRP1, BAK1

Column: Table_1.xlsx-Table_S1-Unnamed_19
Caption: Click here for additional data file
Genes (107): UBA7, CD74, CDCA8, CXCR1, ADGRG3, CXCL2, RIPOR2, IL37, PTGER2, CHP2, RUBCN, CNIH3, IGFBP5, SPRY1, HLA-DRB1, F12, KLRG1, RAB38, MS4A6A, IL17RA, CXCR6, ADGRG1, BMP1, TNFRSF9, UHMK1, TRAT1, EPHB2, FCER1G, PATL1, SH2D1B, TIAM1, IRAG2, ICAM1, TRADD, PLA2G7, CCT6B, SNURF, NFIA, WDR77, CD48, FOSB, MX1, MRC1, CCL23, FGL2, IFIH1, CD84, HS2ST1, RPL13, HSH2D, MMRN2, SVOPL, ANGPTL4, COL5A1, CCL17, ADRB2, VAV1, PNOC, ICOS, RGS13, APBA2, FERMT3, RUBCNL, DLC1, IDO1, DDX17, JAM2, TTC7A, CD3E, CD37, IL1R2, ATP10D, RSAD2, CD19, FCRL5, TEX264, EZH2, HLA-DQA1, HK3, SYK, RPL27, CLEC4A, CCNL2, CD6, APOBEC3G, IGH, CCL18, MAPK8, PTPRCAP, FOSL1, SH2D1A, ZC3H4, GDF6, LY86, CCL24, LAMP3, LILRB2, FAP, PTPN7, CD2, DRC2, ADAM28, SIGLEC10, DOCK9, NOL11, EPS15, TREM2

Column: Table_1.xlsx-Table_S1-Unnamed_20
Caption: Click here for additional data file
Genes (101): PROS1, CCR7, AMPD1, PF4, PLK1, UBE2J1, ADGRG1, TPK1, CCL22, FCRLA, CYP27B1, SLC7A7, RPS21, FADD, LILRB3, MOG, CD40, IL36B, IL18R1, BCL2A1, VNN1, COL16A1, NFAT5, STAT1, ANGPTL6, SELPLG, CD27, ACKR3, VWA5A, FEN1, ADAMDEC1, GPR171, VAV2, BIRC3, PIK3IP1, CD69, MARCKSL1, KCNJ2, CCT5, HCK, TSPAN9, TBX21, CD6, CCL25, CD86, FBLN1, ARHGAP10, LGALS3BP, UCP2, FCGRT, CD8A, RPL13A, IL17F, SCML4, RSAD2, CDK1, CDK5R1, ADRM1, RRAGD, EXOC6, PSMA6, MICAL3, BTK, CD274, IL18RAP, GBP1, ICAM2, HS3ST1, IRF8, RNF128, CCR2, LST1, PRKCB, CD247, ARHGAP15, LILRB2, GATM, LRRC42, CXCR6, TMED2, TESPA1, IFITM2, IFI16, GDF7, P2RX1, BMP10, EVI2B, CCL16, COL5A2, TIAM1, FCMR, CD302, ZMIZ2, MS4A7, ELK1, COL15A1, RASGRP2, MYCT1, APOBEC3A, HLA-DQB1, IL1RAP

Column: Table_1.xlsx-Table_S1-Unnamed_21
Caption: Click here for additional data file
Genes (97): CSF2RB, IL36G, SLC15A3, KYNU, XCL1, LRRC25, DCSTAMP, NFATC1, KLRB1, GPR171, ULBP1, CD247, IL33R, PHLDA1, KLRK1, GDF9, FST, SAMD3, UBE2W, NOP16, MYBL1, OAS3, SPOCK2, FCMR, APLNR, AKAP12, LTB, BACH2, PALMD, HLA-DRB3, TIMM13, BMP2K, DPEP2, PRF1, CDC14B, GABARAP, APOL3, SIGLEC1, CDKN3, ZNF335, FAS, SPAG5, ITGAL, ARRB2, CLIC3, TSPAN33, BNIP3L, SRA1, TAP1, EIF1, GPR25, RPL14, CD4, CLC, MS4A6A, GPR18, NMI, MINPP1, COX7B, CD96, GDE1, SUSD6, ANKRD22, GRAP2, CCL26, C1orf162, GLIPR1, TESPA1, SCIMP, IL32, PDIA3, FOSB, CD69, ZAP70, HSPA4L, EFEMP1, BLK, APOC4, PECAM1, PARP9, CYSLTR1, HLA-DMB, COL5A3, IL2RA, EPHA2, IFI35, SAMSN1, CCL15, HLA-DOB, SIK1, GZMA, HLA-DQB2, BMP15, ADA2, SHROOM1, FGF18, SELL

Column: Table_1.xlsx-Table_S1-Unnamed_22
Caption: Click here for additional data file
Genes (97): COL6A1, TLR2, CLEC7A, HFE, S1PR4, HSD11B1, GDNF, UAP1, NR4A3, CHI3L2, IFI44, HLA-DRA, EIF3M, LAMP3, CYTH1, FCN1, APOE, NUDT1, PEAR1, CBX6, NFATC2, CDA, PRRC2B, ZFP36L2, CD69, IRF9, CCL27, CCL14, SAV1, SPOCK2, CD83, HERC6, SETD7, STAB1, LILRA2, CALCRL, GPSM1, MAPK8, IL1RN, SELL, BMP2, IL36R, AR, CYSLTR2, IL17RE, TCF7, C1GALT1C1, GZMK, CD79B, CHST15, IL1A, FCGR2B, NUF2, CCL4, RPL15, MFAP3L, CEACAM8, TRA, CXCL3, BANK1, GRB2, LST1, FCRL2, TIPIN, BZW2, CDCA4, IGSF6, CDT1, SIGLEC1, CCL13, SASH3, JAM3, IGL, OASL, HLA-DRB4, CD300A, PML, CORO1A, NKG7, TNC, CD101, SYK, ITGB2, FPR1, HLA-DOB, TPX2, TSPAN3, CD27, ICOS, PLEK, ARHGAP25, TACC3, KYNU, ACTR3, LILRA5, CD80, GZMB

Column: Table_1.xlsx-Table_S1-Unnamed_23
Caption: Click here for additional data file
Genes (93): ADRB2, SIRPG, AVPR1A, TRB, TARP, CCL26, BTK, CYP17A1, HERC5, SMC2, VNN2, ATP5F1A, UHRF1, FASLG, ACKR1, LY9, P2RX5, IFI44L, ZAP70, DEFB103A, TRIO, INHA, BTN3A2, JUP, HLA-A, HLA-DRB1, GPR171, CST7, GZMK, TLR7, UBD, PGF, PLEKHF2, CDK2, AKNA, CRTAM, SIT1, RPL17, KLRK1, RBMS3, CCL8, NFATC3, SAMSN1, CCL28, CCND2, FPR3, NCR1, PIK3IP1, RASGRP2, RASGRP1, FOXM1, SLAMF1, TCF7, BMP3, HTR2B, PYHIN1, PTK2B, BRIP1, LIMK2, CLEC3B, IL2, CCL13, TYMP, HLA-DRB5, C2CD4A, NDN, PTRH2, CD86, KLRF1, CENPA, KRT23, ADGRE2, HAPLN3, RSAD2, NCR2, TRO, FRZB, IGLL5, COL6A2, CMKLR1, HADH, FCN1, CD74, NFAM1, LST1, PLAC8, AGO4, ADAR, AKT3, PAK1, REPS1, CD79B, IL20RA

Column: Table_1.xlsx-Table_S1-Unnamed_24
Caption: Click here for additional data file
Genes (87): VAV3, INHBA, GEMIN6, TRIM56, PVRIG, SH2D6, CTLA4, HEY1, BMP4, CCL3, COL6A3, CDKN1A, SLC15A3, DUSP2, IL20RB, GJB5, SPARCL1, LCK, CCL18, IFI6, FPR1, ASB2, CCL13, PDCD6, NFATC4, CD4, CSF1R, TNFAIP3, EIF2B1, XRCC2, AVPR1B, GIMAP4, HK3, IFIT2, GZMH, KLRG1, XPO6, GSTT2, P2RY14, KLRB1, CLEC7A, DDX60, LDB3, SIK1, ISG15, ESCO2, AIM2, HIGD1A, TRIM22, PLXNA2, CD3E, NOTCH2, CENPE, HLA-DMA, IL2RB, TACC3, POLR1F, CST7, ELMO2, PTPRCAP, IL20, CXCL9, TMEM119, PAK2, RHOG, PLVAP, CD52, MMP12, CARD8, NCAPH, RPL18, ITGA3, BASP1, SLC25A5, STAG3, ZCRB1, RNASE6, LAT, NSUN4, GPR171, SLC2A6, CAMSAP2, EDNRA, ICAM3, HLA-B, CD300A, CCL4

Column: Table_1.xlsx-Table_S1-Unnamed_25
Caption: Click here for additional data file
Genes (87): HCK, TOMM34, IL2RG, IGF2, COL7A1, PLSCR1, TCF7L2, IGSF6, DCAF12, CCL4, IRF8, CCR7, AVPR2, TTC13, RNF125, NQO2, HLA-C, CD28, OSBP2, ILDR1, PVRIG, FCGR2B, HLA-DPA1, INHBB, BTN2A2, PILRA, ITM2A, MGAM, RPL18A, HLA-DRA, CTSB, HRAS, MNDA, PTPN7, HHEX, RNF141, FRAT2, KLRK1, FPR3, TMEM37, IL34, CCL3L1, DBNL, CXCR6, CD207, FCRL6, AHNAK, CIITA, IFI44L, GZMB, CCL11, CLEC10A, RASAL3, IFIH1, RIPOR2, PAK3, TLR2, KLRG1, HLA-DRB3, CLEC9A, CCL1, GPT2, QPCT, EDNRB, VAV1, ARHGAP1, LYZ, FSTL1, CD4, IL21R, SYT1, PTPRB, TNFRSF10A, OASL, CDKN1C, FCGR2A, DGKA, HLA-E, HBB, PRAME, BMP5, RTKN2, IL21, CENPF, RGS5, TRIM26, IL2RA

Column: Table_1.xlsx-Table_S1-Unnamed_26
Caption: Click here for additional data file
Genes (87): IFIT1, MYB, KANK2, LRRC32, MAP4K1, CYTIP, HLA-DMA, MS4A2, COL3A1, SYNE2, MOB3A, HLA-DQB1, ITK, IL22, PLXDC2, IL26, TREM2, HLA-DRB4, MNDA, GPR183, PHRF1, CD37, PDPN, CENPL, SAMSN1, RNASE2, PGGHG, CCR2, IL7R, IVNS1ABP, CYP4F3, SLC15A3, C5orf15, HDC, HADHB, MICOS10, CPAP, PTPRC, DUSP2, FPR1, COL8A1, CTSS, CTSW, GZMK, TRPS1, IRF1, DEFB1, ROBO4, HHEX, NCKAP1L, BMPR1A, CD5, EAF2, LY9, VAV2, LIMA1, CD74, INHBC, CD209, PAK4, DDX60, PNOC, VSIG4, CHST15, IL12A, KRAS, SLC25A37, UBE2L6, P2RY13, C2CD4B, RPL19, AIF1, TBX21, AQP1, BMP6, LAT, CD300E, TPD52, CLEC17A, HLA-DMB, PSTPIP1, IL22RA1, PIK3IP1, CST7, PDSS1, ARRB2, PDAP1

Column: Table_1.xlsx-Table_S1-Unnamed_27
Caption: Click here for additional data file
Genes (84): PROK2, PTPN22, IFIH1, CLC, FRMD4A, TRAK2, MS4A3, CD69, COX17, LILRB2, GZMM, CHEK1, RPL21, STAMBPL1, SAMD9, BACH2, IL22RA2, MUC4, ATP2A1, NRAS, MS4A1, LAG3, KLRF1, KIF4A, SIGLEC14, PTGDR2, CCL8, DNAJC12, GLS2, CEP55, EBF1, CCL3L3, CD27, RAC1, TNS3, ELF4, GNG7, SPOCK2, CAVIN2, IL23A, MLST8, NAMPT, BIRC3, IFNG, ITGA4, HLA-DRB5, CLEC4A, CCL22, HLA-DQA1, CD3G, MMP9, PAK6, IL2RG, DOCK10, CNPY3, CDH6, PRAM1, IFI44L, FPR2, PRKCB, TREM1, HMGA1, BMPR1B, SFXN3, WDR11, CPZ, SIGLEC7, PTPRCAP, IRF1, CST7, IFIT2, HLA-DMB, CD37, INHBE, CD247, C7, STAT4, BMP7, IL10RA, MNDA, FCER1G, CYBB, UPP1, SELL
